Paper: PMC11237052
Source: Rummagene, which extracts columns of genes from supplementary tables. Genes are given as human symbols even where the study used another organism, and not in the table's order.

Column: 41467_2024_49595_MOESM4_ESM.xlsx-1_-_NanoString_counts-Supplementary_Data_1_Normalized_NanoString_counts_for_all_SickKids_samples_source_data_for_Figs_S2a_4a_5b-c_7b_S5c_S7a_S12; 41467_2024_49595_MOESM4_ESM.xlsx-4_-_NanoString_panel-Supplementary_Data_4_Genes_on_custom_NanoString_immuno-oncology_panel_annotations_for_Fig_1b_S2a_4a; 41467_2024_49595_MOESM4_ESM.xlsx-10_-_LGG_differential_exp-Supplementary_Data_10_Differential_expression_testing_for_BRAF_mutant_vs_BRAF_fused_LGG_source_data_for_Fig_3c
Genes (103): ADAMDEC1, APOL3, ARID2, B2M, BRD7, CCL4, CCL5, CCR4, CD14, CD163, CD19, CD27, CD274, CD276, CD28, CD38, CD3E, CD4, CD47, CD68, CD7, CD74, CD80, CD84, CD86, CD8A, CDK4, CHAD, CKMT2, CMKLR1, CSF1R, CSF2, CTLA4, CXCL10, CXCL9, CXCR6, DNER, FASLG, FCMR, FGL2, FOXP3, FZR1, GBP1, GPR171, GZMA, GZMB, GZMK, HAVCR2, HHLA2, HLA-DQA1, HLA-DRB1, HLA-E, HPGD, ICOS, ICOSLG, IDO1, IFNG, IGL, IL10, IL12A, IL12B, IL17A, IL2, IL4, ITGAL, ITGAM, ITM2A, JAK1, JAK2, LAG3, LAMP1, LCK, MRC1, MS4A1, NCR3LG1, NFKB1, NKG7, NT5E, OMD, OR7A5, PBRM1, PDCD1, PDCD1LG2, PRKCA, PSMB10, SPOP, STAT1, STAT3, STAT5A, STING1, TAP1, TAP2, TAPBP, TGFB1, TIGIT, TLR8, TNF, TNFRSF9, TNNC2, TNXB, VEGFA, VSIR, VTCN1

Column: 41467_2024_49595_MOESM4_ESM.xlsx-4_-_NanoString_panel-Unnamed_1
Genes (7): CD274, CD276, HAVCR2, HHLA2, ICOSLG, NT5E, VTCN1
